Paper: PMC3000924
Source: Rummagene, which extracts columns of genes from supplementary tables. Genes are given as human symbols even where the study used another organism, and not in the table's order.

Column: v1.xml-Table_1-Nearby_genes
Genes (12): NFE2L3, BTNL2, LYPLAL1, CPEB4, ADAMTS9, HOXC13, VEGFA, RSPO3, LY86, OCA2, ZEB1, GRB14

Column: v1.xml-Table_2-NearbyGenes
Genes (9): CPEB4, LY86, NFE2L3, RSPO3, HOXC13, GRB14, ADAMTS9, LYPLAL1, VEGFA

Column: v1.xml-Table_4-Gene; v2.xml-Table_4-Unnamed_2
Genes (13): C1orf105, ITPR2, NSG2, PIGC, CPEB4, TBX15, STAB1, GRB14, SLC38A11, RSPO3, WARS2, ADAMTS9, ZNRF3

Column: v2.xml-Table_1-Unnamed_3
Genes (11): RSPO3, ZEB1, NFE2L3, VEGFA, GRB14, CPEB4, BTNL2, HOXC13, LYPLAL1, ADAMTS9, LY86
